Paper: PMC10097911 (part 2 of 4)
Source: Rummagene, which extracts columns of genes from supplementary tables. Genes are given as human symbols even where the study used another organism, and not in the table's order.

Column: Table1.XLSX-DGE_CL8-Columna1
Caption: Click here for additional data file
Genes (1911): GADD45G, HK1, MEIG1, UBXN8, GFPT2, TPRG1L, MPRIP, PWWP3A, NECTIN3, CKMT2, TMF1, DUSP3, DKKL1, PRLR, CEP295, TSNAXIP1, CTBP2, PAIP2, PPP3R2, COL4A1, VAMP8, DPEP1, TMEM248, EIF2S2, GARIN1B, SET, RPL22, POLR3H, MFAP5, CCDC57, ATP5MC3, MAP2, DRAP1, C2, FMR1, CTSL, PHF7, GATAD1, ANKRD53, HSDL2, SMARCA5, TSC22D4, E2F4, DRC2, RPLP0, H3-3A, TRIM28, NRDC, MRPL33, SNX3, EAPP, SOD2, SPATA4, YPEL3, ANKRD54, CEP295NL, LRRC71, LANCL1, TMEM191C, SLC25A39, AXDND1, TNS1, FSTL1, MARCKS, KNOP1, UBA2, MRPL54, SPATA24, WLS, USP50, KDELR3, ARHGAP42, PHKG2, CCDC38, ARX, TMSB10, ISYNA1, RBBP7, CCT2, PRPF8, WIPI2, TEX22, BAG1, ALKBH5, TGFBR2, YIF1A, PSMC3, ACTRT2, DPY30, MTMR4, PPM1K, PRR30, NOL12, EIF4A3, TUT4, DDX27, POLD4, SPATA31F3, TMC7, ZBTB20, IRGC, IDH1, GIT1, RBFOX2, FAM167A, USP1, UNC13B, DMD, LY6E, CDKL3, FBXW5, CALML4, SPCS2, PLCZ1, CLGN, HMGB4, EEF1A1, KIF1B, GSTM2, LYZL6, ZFAND4, COL3A1, GMCL1, MSI2, CHMP5, MOB2, HERPUD2, ATOH8, DNMBP, SLC66A2, MTCH1, PSMD11, TAX1BP1, PTGDS, AGPAT3, SLC38A10, S100A10, DNAJB1, GARIN5A, RTCA, POLR2I, CEP170, PDCL2, SORD, SELENOW, RMDN2, DHRS1, TSPAN6, NGLY1, CCDC74A, CFAP119, MRPL2, PAPOLB, CIAPIN1, DRC4, CCDC60, MTDH, TBC1D20, IFT46, NUDCD3, GLRX2, AK8, OSR1, BBX, LARP1B, HERPUD1, JPT1, UBE2J1, MAK, DPF2, DNAJB13, KCMF1, FAM81B, CDKN1C, NISCH, PLXNB2, HSBP1, CDS2, CFAP69, TTC29, CSTL1, CCN2, LITAF, ACTR2, PPP1R11, MTFR1, PCMT1, RNASE4, KATNB1, ZMYND11, GSTT4, S100A11, LAMA2, SPAG4, TRIM24, TIMP2, ACTL7A, ABHD2, SULF2, POLR2B, ARHGEF7, ARIH1, FAM76A, STARD6, FMN1, AZI2, PGAM2, ATXN7L3B, QRICH2, BCAS2, LYRM1, AGPAT2, CDRT4, MRPL28, EVA1B, RAN, PIK3CD, SH3YL1, GSK3B, SDF4, AAMP, SPPL2C, GATC, RIMKLB, MIPEP, SCARA5, PSME3IP1, PENK, ADAMTS1, MT-ND1, RNF181, PLAAT3, STAT6, H2AL3, SPATA1, CARHSP1, RDX, SPCS1, ARHGDIA, GOLGA5, BMI1, SPMIP9, CFAP206, CEP63, ARPC5L, PTP4A2, SPINK2, TMEM94, S100A16, DCUN1D4, EXOSC1, GABARAPL1, WDR89, CCDC63, DNAJB2, HYLS1, CPSF4L, MRPL10, RANBP9, CABYR, PLBD2, SF3A3, IQCN, DDX6, NAA60, NT5C, PMIS2, TPD52L2, CNBP, NSD2, LMNB2, GOLPH3, MRPL57, PLCD4, PDZD8, RPS19, PQBP1, SEPHS2, GRK4, SRPK1, ACBD6, TRIR, MYCBP2, CTBP1, SCRIB, DDX1, PRPF38A, EPAS1, ADAM32, MRFAP1, KLHL22, TMSB4X, SPATA25, CHCHD3, TESK1, CCDC198, PDCD5, SERINC1, NDUFB11, ABHD17A, PKDCC, GAPDHS, PRDX1, IL6ST, CHCHD6, DYNC1LI2, COX6A1, TOB1, CDKN2AIP, ASRGL1, NCOA6, EID1, MCRIP1, PDCL3, TUBB4B, SLC19A2, KIF2C, DCUN1D3, SOFU1, IMP3, COX8C, BCL2L1, MKRN1, PIAS2, LARP7, COL16A1, STX11, SAYSD1, CTAG2, KRTCAP2, MPI, RPL26, HASPIN, TRAM1, RPSA, GARIN5B, AARS2, CPEB3, NUDT3, FEM1C, PEBP1, ARF1, KMT2E, HACD3, TLE3, CTDSP1, POLR2M, ZBBX, FOXN3, TSGA10, USP3, VDAC1, KLC3, GORASP2, PITPNA, NHSL2, ELL2, ATPAF2, CLPTM1, CPSF3, LAMB2, ISCA1, TAF6, PRPF19, RFFL, NTN4, DGCR6, SELENOS, JUNB, PEBP4, NEDD4, TEX10, LIMD2, EQTN, CCNK, ACSBG1, KIFAP3, GPS2, H1-2, BPGM, HEG1, EEF1G, MBD2, BEST1, NR3C1, IDH3B, EEF2K, SENP2, ADAM15, CD63, CCDC169, WDR48, TMEM243, PINK1, CCDC92, ATXN3, CLPB, CSNK1A1, TLCD1, MCCC2, AKAP4, RTF1, RNF126, NUDT4, TRPC4AP, DDI1, AK3, OARD1, SYPL1, TTC1, ATP1A4, RPL23, ID3, PABPC1, SYCE2, SPMIP8, TXN, RAD23B, FNDC11, METTL23, MAP2K7, WDR1, SELENOK, FZR1, TMEM9B, SPATA33, TCEAL9, NR1I4, MANF, HDAC4, DNAJB14, KRABD3, CHPT1, ACSBG2, IQGAP1, FKBP14, LRRC17, COPE, STK33, LDHB, ZC3H14, FOXK2, PPM1G, LY6S, HOOK1, HEXIM1, FASTK, GIGYF2, MARCHF2, AKAP13, JMJD6, NDUFB5, EGLN2, MFAP3L, RPL10L, UBAP2L, SMC6, MSTO1, IMMT, HCFC1R1, TPM3, SLC31A2, BSDC1, DLGAP4, SSR2, NCOA7, ATP8B3, IGFBP4, GPBP1, AK2, ANTXR1, SEC11A, APOE, TMEM222, AP4S1, FAM178B, RTN4RL1, RPS14, ANKRD36, GGA2, PSMD7, USP16, SERF1A, MIMS1, NAA38, ODF4, ACOT7, TUBA1B, CTDSP2, CD81, NUDT9, FAM78A, ESYT3, SMARCD1, HINT2, AQP7, TAGLN2, GGT5, DCDC2C, GNB2, CUL3, EFHD1, G3BP2, TEX29, B3GNT9, TNP2, APOC1, STAT4, HUWE1, ARHGEF2, SNX1, GPSM1, SSR4, ATP6V0E1, ALDH1A1, COX6B2, SFXN3, HSPA1L, SDHC, KIF27, UBL3, H1-7, PMP22, DXO, ABHD8, VAPA, LTBP4, LIMA1, FKBPL, IER3IP1, DERL1, PRSS51, ODF2, ACKR3, CCDC28A, FLYWCH1, LRPAP1, UCK2, MMD2, RBP1, FMC1, WDR31, DIS3, PAQR5, TMOD1, ARGLU1, MORN2, GASK1B, BCO1, PTPRF, PLTP, PHACTR1, CATSPERD, PHF12, YWHAB, STAP2, CCDC187, ZFAND6, RELB, PDE1A, FAM229A, GLRX3, RPN1, TXNDC5, MAN2C1, RPL14, IGFBP6, PTCH2, FIZ1, PCF11, BRD3, UNC50, SPATA6, TIMM10B, ZBTB4, CHN2, RARRES2, TRAPPC2L, PNPT1, RNF34, PPP3CC, WBP1L, TEX2, RP9, TAPBP, CNN3, TNFAIP1, AIF1, TNP1, MAU2, TRAPPC12, CDC42EP3, S100A6, SQOR, IGF2BP3, GNAZ, SLC35G3, TBC1D17, DNAJC15, OCIAD1, PURA, CCHCR1, PDE4A, CYLC2, KPNA4, PDCD4, DHRS7, SNX4, MNMIP1, RIC8A, SPRTN, ADAMTS2, SLC3A2, PFN4, ERRFI1, LONP1, TRIP12, PRSS54, SEC14L1, TXNDC8, GSTM1, USP47, IBA57, PFN1, DCAF12, HNRNPAB, EIF4E, SECISBP2, UBL5, ZNHIT2, MIF, RNF187, TCP1, TBC1D12, TCF25, PMVK, CEP112, TSLIG3C, TPGS1, CHCHD10, IQCF6, SKI, IZUMO3, TPRN, UGDH, RNF133, PGP, PDK3, MS4A5, KLF9, CAGE1, TXNIP, TFAM, TCF21, ME1, POLR1D, EXOC7, CD200, CDYL, UQCR10, TTLL7, SNRPD2, CDC42EP2, CIMIP4, STT3B, EIF5, GTSF1L, BAZ1A, TLE5, SRXN1, WASF2, EGR1, SNAI1, MARCHF5, MRPL51, EIF4EBP1, MRPL24, HMOX2, BRIX1, UFD1, UQCR11, DNAJB7, ITFG1, COPG1, GHITM, LPIN1, ECE1, BRD1, SULT1A1, CCDC188, SPEM1, SPSB2, CDV3, DEDD, USP7, PSMF1, UBA5, EMC10, UBA1, PROCA1, PACSIN2, CEP89, CFAP157, SLAIN2, ALDH2, ATP6V1F, SPATA18, MAPK3, APRT, CCDC185, PAICS, CCDC30, BAG5, DNAJC8, TMEM120A, YPEL1, ENTR1, ZFAND3, CDC34, WNK1, CYGB, ALLC, PI4KA, PLAAT1, ABLIM1, TXNRD2, PCNT, MARCHF10, TMEM59, PTGR2, KIF17, FNDC8, AMFR, GATA2, LIAS, CETN1, DDX20, TSSK3, PKNOX2, SRPRA, MAGED2, CREG1, EEF2, PTPDC1, GEMIN7, HIPK1, SEC61A1, BTG1, SPATA19, PCBP2, BPTF, UBXN6, TEX35, CIB1, GNPTG, PLAAT5, HSPB9, MT-ND4, DBNL, SEC23A, ANXA3, CYTH2, STK11, OST4, DCAF10, EIF4G2, POLL, TPGS2, CAPZB, VARS1, MAF, EBAG9, SMC1B, DAP, TMEM247, SH3RF2, TTC3, CYB5R3, UBP1, NPC2, RETREG1, HMGN1, MSL1, EEIG1, ATXN10, USP8, RPS15A, PRSS37, PFDN5, CCT5, RAB11FIP5, SNF8, BTBD16, LBP, LKAAEAR1, SNX32, GUCY1A1, APP, B2M, UBE2G2, FDX1, ARID3B, UBB, MXRA8, CPEB2, DDOST, TAF5L, SLC38A5, ARL4A, RPS3, MAT2A, RIMBP3, TMCO1, BRD7, CD3D, PIN1, HMGCS2, MEGF8, RBM39, CDC42SE1, PSMD4, COMMD1, TCEA2, CAMK2N1, PTBP3, IRF2BP2, AP3S1, DPYSL2, DNAJC14, PLPP3, CRISPLD2, MCUR1, ABL1, HSD17B11, NEMP2, HECA, EMP2, GAS6, GATAD2A, CMTM6, SERPINF1, STX2, COX7A2, CTNNB1, AHNAK, SF3B1, LRRC41, B9D1, GARIN1A, FXYD1, USP12, COMT, SMIM24, FKBP7, FBXO39, TSSK6, H2AP, MYL4, ERGIC1, MPC2, OSGEP, LGALS9, BRDT, TMCO2, CRISP2, AUP1, CAV1, HDLBP, PHTF1, PPP1R18, RANBP2, NFKBIB, PKM, DYNLL1, LARP4, RPL39, IDH3G, CALR, LIMS1, MEX3D, H2AZ2, IFT22, DNALI1, SLC25A37, SORT1, GTF2F2, CYP26B1, SAR1A, TXNL4A, GPR62, KLF2, GFER, COMP, PDXDC1, CBR3, SLFNL1, RNASEH2A, EHBP1L1, CLCN3, HSPA4L, PDPK1, RASAL2, PTBP2, PLPP6, THAP4, EPB41L2, UBE3B, CPTP, GNL1, TEX50, ZNF148, MAP7, COL20A1, SREBF1, MRPL47, ROPN1L, PLAA, MLLT10, GNAI2, PSMB1, ATP5F1A, SLC35B1, WFDC3, EFCAB3, TSPAN11, NDUFB10, REXO1, USP44, METTL9, HM13, TMEM64, HPS4, PRKCD, JAG1, CACUL1, CALM3, KIF5B, OSBP, PIGK, SREK1, SLIT3, POLD3, TM9SF3, IGFBP7, MRPL30, DRC3, TMEM225, CHRDL1, INO80C, OAF, EIF2B2, POLB, ATP5F1E, TMEM89, UBIAD1, NPTXR, GPAA1, IGF1R, PRDX4, CST3, ODF1, MRPL11, ARPC1A, PAFAH1B2, EDNRA, PKIB, KLHDC3, MRPL43, HSP90B1, UBE2W, CAMTA2, UBE2U, SLC25A26, SOX5, SURF4, ZDHHC4, PLEC, MGP, ARMC12, R3HDM1, SEC16A, EIF1AD, COX5A, SLC30A3, PNPLA8, RPS24, DGKH, BAG6, ZCCHC24, RASA3, MCU, DEUP1, CCDC80, DAG1, TTC39A, AGPAT1, DDX19B, ZFPL1, KIDINS220, PLAC8, ENSA, CDK16, ATP5IF1, CST8, HK2, ARMH2, GID4, KLHL10, MTARC2, RBM28, CCDC136, UBQLN3, DNAJC9, ZMAT2, CDK2AP2, TIMM8B, TMEM123, MORF4L1, RUNDC3A, SMAP1, DEK, AQP11, TPPP2, OSCP1, PPFIA1, PWWP2B, ADGRD1, TBPL1, OSGIN1, CUL5, UBA52, GRINA, LGALS3BP, PRSS58, WDR13, SMIM14, NAA80, MGAT1, MTPN, STK39, LEPROTL1, GAA, PSMB4, SLC2A3, KIF2B, RAB22A, NDRG3, ZKSCAN3, FOXP1, ZBTB3, TAF10, URM1, CYP27A1, CYSTM1, FANK1, AKNA, NTAN1, CAMK2D, MRPS18C, CYLC1, MIB1, SCP2D1, TSGA13, SLC9A1, PGD, TMOD3, KAT8, ENTPD2, UBR3, ATOSB, SRSF2, IFT172, SACK1E, PCOLCE, ABCA1, SERP1, PPP1R42, WIPF2, EEF1B2, RHOB, CLEC3B, ALKBH3, GK2, MYL9, ZMAT3, COL6A2, TTLL13, SCYL1, EPCAM, DIPK1A, NUP93, MRPS24, ATP9A, TOMM22, ARRDC2, PHOSPHO2, AXL, SAFB, IPO13, DCAF7, MTLN, PRR13, CANX, ZFAND5, OAT, GUK1, RERE, LCN2, PIGQ, CCDC6, TGFBI, CAST, GPAT4, PPP1CA, TRIM26, EIF4EBP2, LRRC51, RBMS1, TRAF7, ATXN2L, SAMD10, PER1, FYRD1, TNFSF12, TAOK3, PAFAH1B1, NOP56, DYNLL2, HOPX, WBP1, NDUFA7, ZFC3H1, ATP5PD, CATSPER4, RPL18A, CLTA, C12orf57, RNF24, ILF2, EIF4A1, CSNK2A2, MORN3, ELP5, PAQR9, TMEM106C, ROCK2, DNAJC2, FKBP8, ARMC3, IZUMO4, WNT6, SMIM7, BLZF1, ARL2BP, NFE2L1, MRPL14, TEX44, TSSK2, VHL, WDR38, SERPING1, RHOJ, GNAS, ARL6IP4, TMED3, CLASP1, MS4A13, OLFML2B, WBP11, SAMD4B, POFUT2, RPS25, ACE, CEP85L, FKBP9, DYNLRB1, ACTN4, SPATA20, CCDC54, IFT140, SPP1, EIF3G, MAEA, TXNRD3, NSUN5, CAPG, FBXO24, FHL5, LAPTM4A, ISLR, RCC2, DCPS, ATP5MJ, EXOC3, RER1, ZNF18, RSRP1, KLF4, TEX46, TULP2, APOD, GARIN2, PMPCA, TFEB, SMARCC2, SEM1, DAP3, JCAD, PRRC1, UCP2, FBXO46, SWI5, CCDC91, NDUFC2, ZMYND15, ECH1, MICAL2, INTS6, RPL4, MEA1, LENG9, ADAMTS5, FADS2, GTSF1, TLCD4, KANSL1, CSDE1, CENPX, LMNTD1, TMIGD3, CALD1, REX1BD, SMIM23, AGTPBP1, NDUFS6, TLN2, FGL2, ZYX, SLX9, ITGB1, COMMD3, MRPL20, TMEM106B, SMCO2, RNF216, ZFP37, CFH, NFIC, RBL2, CTNNBL1, ARFGEF1, MAGED1, SSX2IP, DNAJC5B, ITM2C, TSACC, SGCB, MCFD2, PDAP1, KIZ, EXOC3L1, RPLP1, MFSD6, PFN2, RNF111, ERGIC3, MICALL1, SKP2, GPD2, TBC1D21, DDIT3, RAB3IL1, COPZ2, CEP43, DYRK1B, PPP4R1, ATP6V0B, RNF139, PTDSS2, NDUFA9, CLU, SUGT1, KDELR1, WSB2, COX8A, PPM1D, NFIX, HNRNPU, GALM, SEC62, CDIPT, TUBA4A, BLCAP, GGN, H6PD, TNFAIP2, FAM114A2, SRGN, RALGPS2, RABIF, CSNK2A2IP, SFPQ, TNPO1, CREM, WAPL, LAMB1, TTC7A, RTF2, ANKRD49, POGLUT3, CKB, SIGMAR1, PARK7, TSN, NECTIN4, UBE2F, AGT, SIPA1, CTDNEP1, NT5C3B, EIF3M, UBE2B, POC1A, PHF10, SLC25A3, BANF1, HSPA9, DNAJC4, TCEAL8, SPATA7, PRXL2A, IPO9, SLC16A7, CCDC183, PMFBP1, PEF1, CFAP58, TUSC2, RPS15, MLLT1, FSCN3, NUP98, STARD3NL, LIN7C, RNF220, FAM107B, TSHZ2, RPL32, CALM1, LGALS8, GRB2, INO80D, CXCL12, FAM227A, FRAT1, CCDC3, APLP2, SPAG17, POLE3, GRAMD2A, SLC38A9, SRP72, SRPK2, IFNGR2, NDUFS7, CCT6B, ACTG2, PDCD7, AKNAD1, SQSTM1, WWP2, AKTIP, NR1H2, MRPL4, ANKMY1, MLLT11, TBCA, UQCC3, YOD1, TEX30, AKIRIN1, TMEM43, LUZP1, ERP29, ANXA7, NUP62, ERP44, OS9, SPEM2, IPO5, MESD, SMURF1, OSBPL1A, TOMM7, RGS22, NPDC1, PPP1R7, ATP5PF, NOXRED1, ETF1, EID3, NDN, NUP153, IGF1, ACTRT3, G6PC3, FGFR1, CCDC117, TMEM259, IP6K1, DNAJB9, PSMB6, NDUFB8, NDUFA13, HYCC1, MYCBPAP, COL1A1, RBM7, ADCY10, SCT, ARHGAP32, EIF3A, CLIC1, PDHA1, CDCA2, MGAT5, CDC42, ZFTRAF1, VKORC1, GPX1, RPL41, NMNAT3, GNA11, RAB11A, NME6, COL15A1, DAD1, MDH1, KPNA6, TEX55, REEP5, SVBP, ECM2, SERPINH1, DMRTB1, CACYBP, RNF19A, CEP57L1, PPIG, SRP19, SPTAN1, PXT1, LRRC59, TCF4, PSMD1, TMEM60, NDUFV1, PHYHIPL, ERICH2, COPS7A, AKR1A1, RAB11B, PGRMC1, SGF29, KLC1, EIF3K, DYDC2, CEP95, UBC, USP15, KLC2, PSMD8, FAM110A, RAB28, FKBP4, TNFRSF1A, MFF, VPS4A, DCTN2, FHL2, PRMT7, TRIP6, PDIA3, PRSS55, YIPF4, SOCS7, AMOTL2, LPGAT1, ATL3, RPS10, RACK1, PTH2, PNPLA2, FXR1, EHMT2, SOD3, GSDMD, DNAJA4, DYNC1I2, CHSY1, MED9, SPRYD3, PDLIM3, NAV1, SEC13, ANAPC13, UBL4B, ENKUR, POMT1, RPF2, FNDC3A, NTRK2, GARIN4, XPO1, ECM1, PFN3, ZSWIM2, TXNDC2, TMEM134, ACRV1, DNPEP, GARIN3, TUBA1A, SPATA3, DRG1, SPACA6, USE1, PGRMC2, DNAAF3, CS, LMAN2, VCAM1, PPM1J, GLUD1, TEX261, SAXO4, GART, ASB8, BICC1, NASP, PTP4A3, RPL37, LDHAL6B, KCNIP3, SPMIP10, EIF3F, ABHD16B, MOB1A, LAMC3, COX4I1, CAND1, NCAN, NOB1, PSMC5, UBTD1, WBP2, LRRC28, PRKCSH, LAMP2, PPA2, ALDOA, FEZ1, GAB1, PIK3C2A, SLC2A5, MID1IP1, MRPS34, TTLL10, MTOR, TSHZ1, TMEM202, PPT1, FKBP1A, RNF130, CCSAP, CMTM3, HNRNPA2B1, CCT7, SPATC1L, USP25, FBXO45, PRM2, STK17B, SYNJ2, RPAIN, COL1A2, CSF1, FAM187B, HDGFL2, RBBP6, SLC22A14, NDUFB9, SLC35A5, TSC22D1, IFT20, AP3D1, SP2, CCDC124, H3-3B, BAP1, SIRT2, ZWINT, IQCB1, BCL2L14, MDH2, PDGFRA, WDR64, PSMB2, PRKAR2A, CAVIN1, SRSF5, COXFA4, SELENOP, FUS, MTO1, SMARCA4, CSRP1, SPAG7, ARPC2, YME1L1, GDI2, SELENBP1, ARRDC5, CRK, CLTC, MCAT, MIA3, RGS2, HINT1, CCDC33, ANAPC16, COL6A1, FAM221B, PPP1CB, RNF4, CTSZ, CFAP36, TOR1AIP1, FAM174A, CTPS2, HSPA12B, DBNDD1, PSMC4, NUCKS1, FCGRT, NELFE, LMNTD2, CHD4, UFC1, SNTB2, WDR33, ARHGAP24, SIL1, ROGDI, NRTN, RABEPK, STUB1, KANK2, TDRD6, FSIP2, MATR3, CFAP184, GOLGA3, YBX3, CENPN, SMCP, CCN5, PPP6R1, AK1, FIS1, DLK1, TUBG1, NOP9, RSPH1, CRIP1, MEF2D, GSTO2, CLBA1, NXT1, WDR62, IQCF3, ANKRD42, MAEL, S100A1, PLEKHO2, ABRACL, QDPR, CHCHD2, MKNK2, YBX1, FAF1, BTG2, TSSK1B, DDX25, CBY2, THBD, VIT, KLF3, PPP4C, TMA7, ACAP2, BPIFA3, ABHD16A, SRSF1, PXK, CTSD, NSUN4, RTN4, SHISA5, SPTBN4, CSNK1G1, HSP90AB1, GALNTL5, IFITM2, CD34, USP34, XRRA1, UBR4, PAF1, EIF4G1, H4C1, PTOV1, VDAC2, NCKAP1, CD164, FBXO31, LPP, FSCB, SPG7, CABS1, BRD4, EXTL3, SNRPD3, TMEM161B, HGS, TACC1, SMCO4, SPMAP2L, CIRBP, DYNLT5, PRKAR1A, POM121, STK35, DDX4, ANKRD61, PUM1, KBTBD11, AMZ2, ITIH5, LELP1, PDPN, CARD19, LRRC27, SRR, TINF2, EMP3, KNSTRN, AXIN1, MICOS13, EXOSC5, EIF3I, LDHA, FLNA, TIMM13, TWSG1, LAMP1, EIF1, PSMC2, DNAJB12, MSN, TBL2, FDFT1, DDX3Y, SUFU, NT5DC3, DNAJC7, NT5C1B, TERF2, AHCYL1, EDF1, NDUFA2, OAZ1, FGFR1OP2, FABP3, PRDX5, MT-ND2, COPS5, LRRC57, CDK5RAP2, HSD17B10, MMEL1, TPI1, NUPR2, VIM, DDHD1, GLT8D2, PSEN1, CSNK2B, TMX1, CAPRIN1, PTPA, NAT9, RPN2, ACAD8, WNT3, DPEP3, ZFP91, HNRNPK, VASP, MICAL3, HADH, TADA2B, EIF1B, ERGIC2, NSRP1, TMEM63A, MKRN2, TAOK1, ANKEF1, ICA1, SCAMP2, TYRO3, TCTA, SPATC1, FBXL3, SH3KBP1, PANK3, LRP6, RPS21, COL22A1, PPIB, MRPS15, COPB2, STPG3, ZDHHC19, WDFY1, TMEM237, TEKT2, DDX5, MTCH2, MARCHF11, SREK1IP1, ANXA2, COPS6, CIMAP3, NFIA, OTUB2, CAPZA3, EIF3C, CRAT, LRP1, PPM1A, TEX264, COPS4, MAN2A1, CHRNE, RCN3, FAM53C, SLC30A4, ZBTB44, PON2, COQ10B, ASB9, B4GALT1, AARD, SLC25A4, GALK1, PDIA6, FAM217A, PRPF40B, RAC2, RPS28, DNAJC5, ZDBF2, CIMIP2A, UGP2, PSMA6, CTSB, LGALS1, AKT1, PCBP1, SLC6A6, TMEM109, RAI14, NDUFAF3, CCDC28B, TEKT3, LZTFL1, NPM1, CCIN, RNF2, NDEL1, ABAT, RNF44, SRGAP1, PDK2, RRP1, FTO, SMARCB1, ASB17, TEX26, DALRD3, ARL8B, TMEM219, DDX24, LYSMD4, HECTD1, RAB1A, PUF60, TCP11, SOX30

Column: Table1.XLSX-DGE_CL9-Columna1
Caption: Click here for additional data file
Genes (869): OSBP2, CCT2, SRR, RNF44, SH3RF2, NME8, ARL6IP6, PPP1R36, SLFNL1, SRSF11, COMT, IZUMO1, LMBR1L, TNRC18, NXN, RCC1, UQCRC1, FNTA, APOE, HERC6, LANCL1, MANF, PMFBP1, SMAP1, LRRC73, IQCF3, PDHB, RANGAP1, AKAP12, CCDC136, ELOVL2, CCDC89, DGCR2, HMGB4, NELFE, ACE, CAGE1, GABARAP, WDFY1, RPS14, FAM187B, GUK1, ATOH8, KPNA4, PSMA6, POMGNT1, BAG1, TOR1AIP1, ASNSD1, KIFAP3, ODF1, ARMH2, TMIGD3, NUP98, BSPRY, TULP2, ROGDI, PPP3R2, REXO1, WDR13, GMFB, CFAP126, TRIML1, RFFL, HSPA5, SPATA1, PRM2, CALM1, AVEN, SKP2, MFF, MAP2K7, IQCM, GLIPR1L1, FAM78A, GARIN1A, SLC16A7, LIN7A, ANKRD61, ISG20, PBRM1, EIF5B, SELENOF, ARID1A, MED10, AARD, EGLN2, ARMC12, EDF1, NECTIN3, ENAH, PIAS2, NME5, SPESP1, PPM1A, EFHC1, TMEM248, PLCZ1, VDAC2, YPEL1, TMEM216, UBR7, RIMKLB, STK39, LRWD1, SMG7, SPEM1, GNPAT, CSDE1, CCDC28A, ZDHHC11, SLC22A15, IFT172, SPATA33, HADHA, NUP35, COIL, LYPD4, SAXO6, ADAM32, ELOC, ZBTB44, PRM3, SLAIN2, ZDBF2, MT-ND4, RABAC1, CLPB, ATXN3, G6PC3, ATP5F1D, AKAP1, PEBP1, PCF11, PABPC1, ZFAND3, CENPV, HASPIN, PIGF, DRC11L, GPN1, MYO5B, CPLANE1, MIPEP, ROPN1L, SPMAP2, WDR26, RPL4, AGBL5, UBR5, DAP3, SYPL1, CABYR, CIMIP2A, AKIRIN2, UBXN1, ACSL1, UBQLN3, WDR31, CCDC185, MFAP3L, REEP6, PLA2G7, DYNLL2, TESK1, CAB39L, UQCRFS1, KLF4, LY6G6C, CCND3, RPL32, DDX25, PBX4, GIT1, EFCAB9, TEX264, ACOT7, MRPS28, PSMD8, H1-7, CCT4, EIF5, MS4A14, GHITM, PEBP4, NDUFA6, ROPN1, M1AP, MRPL51, TJP2, LYAR, UBC, CHPT1, SON, LARP7, CEP85L, CCDC91, ODAD2, RAD23B, MT-ND1, MPC2, PRM1, FUT8, BAG6, SLC25A39, LRRC8B, DNAJC15, SPMAP2L, HDAC11, SYCP1, PACS2, PDZK1, NPHP1, PSMD11, VASP, RUNDC3A, FAM220A, KNOP1, OTUB2, COX8C, PJA1, TNP2, SPATA31F3, MRPL47, TEX48, SPATA24, HSFY2, EHD1, NOL4, HIPK1, UBE3A, TCEA2, BEST1, CPEB3, ASB9, CFAP69, CRISP2, PRR30, SRSF7, SH3KBP1, ASNS, GARIN2, TRIM59, SLC66A2, TIMM8B, PNPLA2, RNF19A, H3-3B, ISCA1, LDHC, ERICH3, LUZP1, RNF181, HERPUD1, EID3, LAMP1, POLR1D, OAZ3, LARP1B, MKRN1, NBR1, ZCCHC13, GSG1, CRELD2, EIF4E, ST6GALNAC2, PDE4A, LPIN1, POLE3, RNF19B, LRRC46, ARHGAP29, KAT8, MS4A13, ENKUR, CEP57, SPACA1, CCDC183, RTCA, SCAMP2, IVNS1ABP, ACTL7B, RRP1, CSNK2A2IP, GSTM5, DNAJA4, PROCA1, SPATA20, HNRNPD, TBC1D23, RAB22A, CCDC88A, ITM2B, CARHSP1, CATSPERZ, LEMD1, IQCF1, RPL41, CCDC30, STX11, ATP9B, AGPAT3, DYNLL1, TEX38, TXNDC2, CEP290, SLC9A1, LGALS8, NABP1, ZPBP, ARIH1, CIAPIN1, GPAT4, RPLP0, HSBP1, ZRANB1, ZFP37, TMCO5A, PKIG, LZTFL1, NIPBL, ARHGAP19, FAM229B, GKAP1, SGMS1, NR1I4, PHF7, CUX1, TBC1D20, DRC2, DCUN1D1, EYA4, BSG, CATSPERH, CALM3, VCF1, CCDC150, NDEL1, CSTL1, CCDC60, GSTT4, CFAP53, ACRBP, ADAD1, COL22A1, SPATC1L, MICAL3, UBR4, SPATA18, TMF1, ACTR10, TTC24, ATP5F1B, ATP5IF1, GLRX3, PHOSPHO2, LRRFIP2, KIF2C, EIF5A, SERINC3, MSL1, TEX36, PAQR5, SPAG8, GGN, SMCP, RBBP6, PTPN2, CPA5, MAP7, SMIM14, CEP112, ADCY10, HK1, GFER, RANBP9, SPATA19, CST8, DNAJC5B, ZFAND4, KLHL10, PLA2G2C, SIN3B, TSSK6, MROH2B, COX6C, TEX26, TLCD4, HIPK3, OSBPL9, ERICH6, AXDND1, TSC22D4, TSSK1B, TAX1BP1, ANKRD13A, UBL5, CDC14B, GDE1, CETN1, REC8, CCDC50, RB1CC1, LYZL6, NASP, GPAT3, PPP1R11, CFAP206, NUDT9, FAM8A1, ZDHHC19, TSSK3, TNP1, LENG8, PAPOLB, GARIN1B, FER1L5, COX7A2, SRPK1, SCAMP1, LMBRD2, NAA60, SIRT2, ZFAND6, RBMS1, TMCO2, PWWP2B, PPT1, TEX30, CCT7, MT-ND2, WAPL, SQOR, ARL4A, FAM174A, KLHDC3, PPM1G, IQCN, MTDH, CNBP, SPAG6, TMBIM4, SPATA3, PABPN1, ICA1, PPP2R1B, IPO5, UBA52, CXXC5, ASRGL1, FAM110A, RAI14, EIF4H, EFCAB12, FGFR1OP2, ANGEL1, RFK, TM9SF2, SOX5, SCLT1, DCST1, RNF151, CCDC181, SLC6A6, ARL8B, CATSPER2, BRD2, ELOF1, TRIM27, SPATA16, CAPZB, AIF1, KCTD16, GAPDHS, AKAP3, TMEM89, DEUP1, BTG1, TUBA8, TPI1, LDHAL6B, LIMCH1, SPA17, TMBIM6, SVIP, STARD6, DAD1, CORO2A, LRRC34, CCDC54, GTSF1, PGAP2, FBP1, PCBP3, PPA2, ELOB, CFAP100, PDCL2, USP8, UCK2, ATAD1, NUPR2, TSPAN6, ORAI3, UBE2F, EPB41L2, TCP11, PWWP3A, TMEM190, TRIP12, UBXN6, RBM4B, NDRG3, CCDC182, PTPN4, ASCC1, PDE1C, FSCB, CEP128, SORBS3, RFC2, TTC39A, CIMIP4, EIF1, DNAJB13, NT5C1B, DNAJB8, FEM1C, DGKA, OSGIN1, MORN5, CATSPERQ, GABARAPL1, HABP4, STPG3, PCMT1, ACSBG2, MMADHC, EFHD1, DNAJC2, ATOSB, BBX, STRAP, RETREG1, GFPT1, TTLL9, DDI1, PHYHIPL, ARMC3, RNF32, PROM1, CEP295NL, LRRC36, SH3GL3, ADGB, UPF3A, ACTL7A, NACA, TUBB4B, CCSAP, SPINDOC, LRRC28, HSPA9, SPEM2, ABHD17A, CUL3, EIF4G3, ACTRT2, ATP1B3, LETM2, PLEKHH2, SENP2, TEX15, TMSB4X, TSKS, DAPP1, SPAG17, ATP8B3, PGAM2, CDC73, ACRV1, RNF138, CCIN, TSSK2, PGP, MTFR1, CDV3, DMRTB1, SPATA6, DCAF5, DNAJB14, GLUL, PSMF1, PKIB, CSNK2B, PIGQ, GTF2E2, TMEM107, CABS1, FEM1B, TTLL13, ERGIC2, NIPSNAP3A, KIF2B, GALNTL5, CLMN, WASF2, PRPS1L1, PNMA8B, WDR48, DYDC1, CHL1, CTAG2, CLPX, AKAP4, IL31, UBL4B, TTLL7, ARSA, MEA1, TFAM, FMN1, YBX1, ISG20L2, DNAJC18, ATF1, NDUFV2, CDKL3, FAM76A, ADAM18, DNAAF1, TMEM53, RGS22, CCDC27, AZIN2, GK2, CFL2, SPACA9, FBXW10, FAM53C, RNF133, UBL3, COX6B2, LRRC18, CYLC2, NAA38, TPPP2, LDHA, MLLT11, KIF17, SPAG4, FAM24A, NDUFC1, DPEP3, AZI2, COX20, CCDC70, SVBP, VARS1, GPD2, UBB, FABP9, PDXDC1, EEF1A1, CSNK1G2, FTH1, CYSTM1, GGNBP2, CREB3L4, TOMM22, FOXJ1, CIB1, PSMC2, SPATC1, RPGRIP1, MORF4L1, RASSF7, GSTO2, PDCD4, RBM28, MROH5, UQCR11, EP400, CEP126, USP50, USP15, PRDX6, TXNRD3, MMEL1, PFDN5, PTPMT1, CHN2, STARD10, HYDIN, ARRDC5, DPY30, ENTREP1, SPMIP9, PCSK4, ARF4, FSIP2, FBXO30, DPYSL3, DNAH3, BCL2L14, SUGP2, LIPE, FXR1, USP1, BTBD1, TBC1D14, ADH7, CHD5, CSNK1A1, NUDT18, PDZD8, UBE2B, YBX2, PKM, SWT1, DDX17, STAT4, UBE2D3, TMEM258, AGPAT2, SPOUT1, TASOR2, GPBP1, BPGM, SPCS2, ACTG2, SMCO4, YWHAE, ANKRD42, TRIM17, GSK3B, PLA2G10, SLC22A14, OTUD6B, DDX4, FTMT, LRRC57, PFN3, SOFU1, CRIP2, SETX, EEF2, SLTM, SPMIP10, TEKT1, TPGS2, ATP1A4, KNSTRN, DDX20, DCUN1D5, EIF2S1, PRSS55, PTDSS2, UBN2, SIAH2, SPATA7, TMEM67, HSPA1L, TTC23, NDUFA7, SPMIP8, SACK1E, QRICH2, TEKT4, AKAP10, CCDC57, YBX3, ERGIC3, MAEL, PDHA2, TNNI3, ALKBH3, RSPH1, DZIP1, NUP42, FAM228B, EIF3K, SMIM24, CCDC92, CAST, CRAT, MAP1LC3A, SORD, FNIP1, GSTM1, ATP5PB, TEX35, PTGDS, TMEM267, TMCC1, UBXN11, TMSB10, NDUFB10, MEX3D, PIAS1, SPINK2, TEKTL1, CIMAP1A, RNF38, ACR, LRRC51, UBE2K, ALLC, AGTPBP1, NCOR1, ODF2, CATSPERT, FHL5, UBAP2L, GLT8D1, CFAP43, DKKL1, SWI5, CFAP97D1, DCUN1D4, TENT5C, SAXO4, FAM107B, SCP2D1, LELP1, EFCAB3, PPM1B, TRIM36, ATXN2L, DYNLT5, ATAT1, BCAS2, ANKRD36, CATSPER4, RPS26, PSMC3, COPS5, HSPA4L, SYCE2, TNS1, CDRT4, ANTXRL, AP2A2, INTS6, CDC34, NCBP1, WBP11, BPIFA3, DNAAF3, BRDT, MICOS10, ZFTRAF1, RNF24, DNAJB7, SOD1, PNPLA8, AAMP, PAIP2, RPLP1, MORN3, CCNK, PRKAR2A, TTLL3, CBY2, CPEB2, AP2B1, HSPB9, TSACC, MNMIP1
